Paper: PMC11139680 (part 5 of 5)
Source: Rummagene, which extracts columns of genes from supplementary tables. Genes are given as human symbols even where the study used another organism, and not in the table's order.

Column: bmb-57-5-232-supple3.xlsx-DEG_2W_down-symbol
Genes (2183): A2M AADAC AARS2 ABCB9 ABCC4 ABCE1 ABHD11 ABHD17C ABI3 ABL1 ABTB2 ACAA2 ACAN ACLY ACOT11 ACOT7 ACSL4 ACTB ACTBL2 ACTG1 ACTL8 ACTN4 ACTR3 ADA2 ADAM12 ADAM19 ADAMTS12 ADAMTS14 ADAMTS15 ADAMTS16 ADAMTS3 ADAMTS4 ADAMTS6 ADAMTSL1 ADCY4 ADCY7 ADD2 ADGRE5 ADGRG1 ADGRG6 ADGRL4 ADH6 ADIRF ADISSP ADM5 ADORA1 ADORA2B ADTRP AFAP1 AFDN AFF3 AFG2A AGMAT AGPAT5 AHI1 AHRR AHSA1 AIG1 AIM2 AJAP1 AK5 AKAP17A ALDH1A3 ALDH1B1 ALDOA ALPL ALYREF AMD1 AMIGO2 AMPD2 AMPD3 AMPH ANAPC15 ANGPTL4 ANK1 ANK3 ANKEF1 ANKH ANKRD13A ANKRD2 ANKRD30B ANKRD52 ANLN ANO4 ANO7 ANP32A ANP32E ANXA10 ANXA2 ANXA3 ANXA8 ANXA8L1 AP1B1 AP1S3 AP2M1 APCDD1L APLP1 APOO AQP3 ARAP3 ARC ARFGAP1 ARHGAP11A ARHGAP11B ARHGAP19 ARHGAP22 ARHGAP33 ARHGAP44 ARHGEF39 ARID5A ARL6IP1 ARL9 ARMC6 ARMCX4 ARPC1A ARPC1B ARPC5L ARRB2 ARSI ARSJ ASB1 ASF1B ASL ASPHD1 ASPM ATAD2 ATAD3A ATAD3B ATAD3C ATAD5 ATF3 ATIC ATP2A2 ATP2A3 ATP5F1A ATP5F1B ATP5IF1 ATP5MC1 ATP5MC3 ATP8B1 AUNIP AURKA AURKAIP1 AURKB AXL AZIN2 B4GALNT4 B9D2 BAALC BAG2 BAIAP2L1 BAIAP2L2 BAK1 BARD1 BASP1 BATF2 BATF3 BAZ1A BCAM BCCIP BCL2L12 BCL3 BCL6B BCL7A BDKRB1 BDKRB2 BDNF BEGAIN BEND3 BEX1 BHLHA15 BHLHE40 BIRC5 BIRC7 BLID BLM BMAL2 BMERB1 BMS1 BOLA2B BOLA3 BOP1 BORA BRCA1 BRCA2 BRIP1 BRIX1 BST1 BTG3 BUB1 BUB1B BUB1B-PAK6 BUB3 BYSL BZW2 C10orf90 C11orf24 C11orf87 C11orf91 C11orf98 C12orf56 C12orf75 C13orf46 C18orf54 C19orf33 C1QBP C1QTNF1 C1QTNF12 C1QTNF2 C21orf58 C3orf52 C3orf80 C4orf46 C5orf34 C6orf132 CA12 CA2 CABYR CACNA2D3 CADM4 CALB2 CALHM6 CALM2 CALM3 CALR CAMK2A CAMK4 CAMKK1 CAND2 CAP1 CAPG CAPZB CARD10 CARD11 CARS1 CASP2 CASZ1 CAVIN1 CBR1 CBR3 CBX1 CBX5 CCBE1 CCDC134 CCDC137 CCDC138 CCDC15 CCDC150 CCDC18 CCDC190 CCDC34 CCDC80 CCDC85B CCDC85C CCDC86 CCDC88A CCIN CCL2 CCL26 CCL7 CCN1 CCN3 CCNA2 CCNB1 CCNB2 CCNE1 CCNE2 CCNF CCNQ CCR10 CCT2 CCT3 CCT4 CCT5 CCT6A CCT7 CCT8 CD274 CD300C CD36 CD44 CD70 CD74 CD9 CDA CDC20 CDC25A CDC25B CDC25C CDC42BPG CDC42EP2 CDC45 CDC6 CDC7 CDCA2 CDCA3 CDCA4 CDCA5 CDCA7 CDCA7L CDCA8 CDCP1 CDH1 CDH18 CDH24 CDH6 CDK1 CDK15 CDK16 CDK2 CDK5R1 CDK7 CDKN2C CDKN3 CDR2L CDT1 CELSR2 CEMIP CEMIP2 CEND1 CENPA CENPE CENPF CENPH CENPI CENPK CENPL CENPM CENPO CENPP CENPQ CENPU CENPV CENPW CENPX CEP128 CEP170 CEP55 CEP72 CFAP119 CFAP20DC CFAP54 CFAP58 CFI CFL1 CFL2 CGAS CGB3 CGB5 CGB7 CGB8 CH25H CHAC2 CHAF1A CHAF1B CHEK1 CHI3L1 CHN1 CHRNA5 CHRNA9 CHST1 CHST11 CHST15 CHST6 CHST8 CHSY1 CHTF18 CIB1 CIDEB CIP2A CISH CIT CITED4 CKAP2 CKAP2L CKAP4 CKS1B CKS2 CLCF1 CLDN11 CLDN14 CLDN7 CLEC14A CLIP2 CLPB CLPP CLSPN CLUH CNN1 CNTF CNTNAP1 COCH COL13A1 COL17A1 COL27A1 COL6A6 COL9A2 COLEC12 COPG1 COPS3 COPS6 COQ2 COQ3 CORO1A CORO1C CORO2A CORT COTL1 COX17 COX8A CPA4 CPAP CPT1A CPT1C CPXM1 CPZ CRABP2 CRACR2A CRACR2B CREB5 CREG2 CRELD2 CRIP1 CROCC2 CS CSDC2 CSE1L CSF1R CSMD2 CSPG4 CSRNP1 CSRP1 CSTF2 CTNNAL1 CTPS1 CTRL CTSC CTU2 CUTA CXCL1 CXCL12 CXCL3 CXCL5 CXCL6 CXCL8 CYB561 CYB5R2 CYC1 CYCS CYFIP2 CYP26B1 CYP27B1 CYP2S1 DACT1 DACT3 DAPK3 DARS2 DAW1 DAZAP1 DBF4 DBF4B DBN1 DBNDD1 DCAF13 DCAF15 DCBLD2 DCHS1 DCK DCLRE1B DCPS DCTPP1 DDIAS DDIT4L DDN DDX10 DDX11 DDX21 DDX39A DDX54 DEF6 DEK DENND2A DEPDC1 DEPDC1B DEPDC7 DES DHFR DHODH DHRS11 DHRS9 DHX15 DHX37 DHX57 DIAPH1 DIAPH3 DIRAS1 DIRAS3 DKC1 DLAT DLC1 DLG5 DLGAP1 DLGAP5 DLK2 DLL3 DLX3 DMC1 DMRT2 DNA2 DNAAF5 DNAH5 DNAJC22 DNAJC9 DNASE1L3 DNMT1 DNMT3B DOCK10 DOCK2 DOHH DOK1 DOK5 DONSON DOP1B DOT1L DPCD DPF1 DPH2 DPP4 DPYSL3 DRAP1 DRP2 DSG2 DSN1 DTL DTYMK DUOX1 DUS2 DUSP2 DUSP6 DUSP7 DYNC2I2 DYNLT5 DZIP1L E2F1 E2F2 E2F7 E2F8 EAF2 EBNA1BP2 EBP ECEL1 ECM1 ECSCR ECT2 EDARADD EEF1AKMT4 EEF1AKMT4-ECE2 EEF1E1 EEF2KMT EFHD2 EFNB2 EFR3B EFTUD2 EGF EGFLAM EGR1 EGR3 EHD1 EHD4 EIF2B2 EIF2B3 EIF3B EIF3I EIF4A1 EIF4A3 EIF4E EIF4G1 EIF5A EIF5AL1 EIF6 ELAC2 ELFN1 ELFN2 ELOVL2 ELOVL4 EMB EMC6 EMC9 EME1 EMILIN2 EML4 EMP2 ENDOU ENG ENO1 ENPP2 ENTPD7 EPCAM EPG5 EPGN EPHA5 EPHB1 ERCC2 ERCC6L EREG ERF ERFE ERI1 ERMN ESCO2 ESM1 ESPL1 ESRP2 ESYT3 ETFB ETS1 ETS2 ETV1 ETV4 EVA1A EXO1 EXOSC2 EXOSC4 EXOSC5 EXOSC9 EXT1 EXTL1 EZH2 EZR F12 F2RL1 FABP5 FAM111B FAM120A FAM20A FAM20C FAM216A FAM222A FAM81A FANCA FANCB FANCD2 FANCG FANCI FANCM FAR2 FARP1 FARSA FARSB FAS FASTKD4 FBL FBLN7 FBXO41 FBXO43 FBXO5 FCER1G FCGR2A FCRLA FCRLB FDXACB1 FEN1 FER1L5 FERMT1 FGF1 FGF16 FGF2 FGF5 FGFR3 FGL2 FH FHL2 FHOD3 FIBCD1 FIGNL1 FILIP1L FIRRM FKBP11 FLNA FLNB FLNC FLRT3 FMN1 FMN2 FN3KRP FNDC1 FNDC5 FNTB FOCAD FOLR3 FOSB FOSL1 FOSL2 FOXL1 FOXM1 FOXP1 FOXP4 FOXQ1 FOXS1 FRMD4A FRMD4B FRMD5 FRMD6 FRMPD1 FRMPD3 FRMPD4 FSCN1 FSD1 FTSJ1 FUBP1 FUOM FURIN FUS FXYD5 FZD7 FZD9 GABBR2 GABPB1 GABRA3 GABRA5 GABRE GADD45GIP1 GAL GALE GALK1 GALNT12 GALNT18 GALNT2 GALNT5 GALNT6 GAP43 GAPDH GAR1 GAS2L3 GATA2 GATAD2A GBP1 GCK GCKR GDF5 GDF6 GDNF GEMIN4 GEN1 GFAP GFPT2 GFUS GGH GGN GGNBP2 GGT1 GINS1 GINS2 GINS3 GINS4 GIPC2 GIPC3 GJC1 GK GLDC GLI2 GLIPR1 GLIPR2 GLIS3 GLRX3 GLYATL1 GLYATL2 GLYCTK GMNN GMPPB GNAZ GNG11 GNG4 GNGT2 GNL2 GOT2 GPAT2 GPAT3 GPATCH4 GPI GPR183 GPR19 GPR3 GPR68 GPR75 GPR78 GPR87 GPRC5A GPRIN1 GRAMD1B GRAMD1C GRB7 GREM1 GREM2 GRHL1 GRIN2D GRIP2 GRK6 GRPEL1 GRPR GRWD1 GSDMA GSDMC GSPT1 GSTCD GSTM5 GSTO2 GTF2F2 GTPBP4 GTSE1 GUCA1A GUCY1B1 H2AC20 H2AX H2AZ1 H2AZ2 H3-3B H3-5 H3C10 H3C3 H3C8 HAPLN1 HARS1 HAS1 HAS2 HAS3 HASPIN HAT1 HAUS1 HAUS5 HAUS6 HAUS8 HBEGF HCAR1 HCFC1 HDAC1 HDAC2 HEG1 HELB HELLS HERC3 HES1 HGF HGH1 HHIP HHIPL1 HIC1 HIF1A HIVEP2 HJURP HK1 HMBS HMCN1 HMGA1 HMGA2 HMGB1 HMGB2 HMGN2 HMMR HMOX1 HNRNPA1L3 HNRNPA2B1 HNRNPAB HNRNPD HNRNPL HNRNPM HNRNPR HOXB2 HOXD1 HPCAL1 HPDL HPRT1 HPSE HRCT1 HRH1 HROB HS3ST3A1 HSD3B7 HSH2D HSP90AA1 HSP90AB1 HSP90B1 HSPA5 HSPA8 HSPB7 HSPBP1 HSPD1 HSPE1 HSPE1-MOB4 HTR1F HTRA3 HUNK HVCN1 HYAL2 HYI ICAM1 ICAM5 ID1 ID2 ID3 ID4 IDH2 IER2 IER3 IER5L IFFO2 IFI30 IFRD2 IGFBP5 IGFBP6 IGFBPL1 IGSF9 IKBIP IKBKE IL11 IL12A IL13RA1 IL13RA2 IL17B IL1B IL1R2 IL1RN IL22RA1 IL32 IL33 IL4I1 IL6 IL7R ILF2 ILF3 IMP4 IMPDH1 INA INCENP INHBA INPP5J INSC INSYN2B IPO4 IPO5 IQCJ-SCHIP1 IQGAP3 IRS1 ISLR2 ISOC2 ITGA2 ITGA3 ITGA4 ITGA5 ITGA6 ITGA7 ITGB3 ITGB3BP ITGB8 ITPRIP ITPRIPL1 JARID2 JMJD6 JPT1 JPT2 JUNB KALRN KANK1 KARS1 KAZALD1 KBTBD8 KCNAB3 KCND1 KCND2 KCNH1 KCNJ15 KCNJ8 KCNK2 KCNN4 KCNQ3 KCNQ4 KCNQ5 KCTD10 KCTD14 KCTD5 KDELR3 KHDRBS1 KIAA1549L KIAA1755 KIAA1958 KIAA2012 KIF11 KIF12 KIF14 KIF15 KIF18A KIF18B KIF20A KIF20B KIF21B KIF22 KIF23 KIF24 KIF2C KIF4A KIF4B KIF5A KIFC1 KIFC3 KIRREL3 KL KLF10 KLF16 KLF17 KLF5 KLHL13 KLHL33 KNL1 KNSTRN KNTC1 KPNA2 KPNB1 KRABD1 KRT14 KRT15 KRT18 KRT19 KRT34 KRT7 KRT8 KRT80 KRT81 KY L1TD1 LAG3 LAMA4 LAMA5 LAMB3 LAMC2 LAPTM4B LARS2 LAYN LCTL LDB2 LDHA LDHB LDOC1 LETM2 LGALS1 LGI2 LGMN LGR4 LHB LIF LIG1 LIG3 LIMA1 LIMD2 LIN9 LIPE LIPG LMAN1 LMNA LMNB1 LMNB2 LOC102723475 LOC102724594 LOXL3 LOXL4 LPCAT4 LPXN LRIG1 LRP8 LRR1 LRRC15 LRRC17 LRRC32 LRRC59 LRRC61 LRRC71 LRRC8C LRRC8E LRRN4 LRRTM2 LRWD1 LSM4 LSR LTBP1 LTV1 LXN LY6E LY6K LYAR LYPD1 LYPD6 LYSMD2 LZTS1 MAD1L1 MAD2L1 MAD2L2 MAFF MAGED1 MAGOHB MALL MAMSTR MANF MAP1A MAP2K3 MAP3K11 MAP3K7CL MAP7D1 MAPK13 MAPRE1 MAPRE2 MARCKSL1 MASP1 MASP2 MASTL MATN2 MBOAT1 MBOAT2 MCAM MCM10 MCM2 MCM3 MCM4 MCM5 MCM6 MCM7 MCM8 MCUB MDH2 ME2 MEAK7 MEDAG MEF2C MEI1 MELK MEOX2 MET METAP1 METTL1 MGAT5 MGLL MICAL2 MICAL3 MIDN MIER2 MIS18A MKI67 MLF2 MLKL MLLT11 MMP1 MMP16 MMP24 MMRN2 MMS22L MND1 MNS1 MOK MOV10 MOXD1 MPP4 MPZL3 MRGPRF MRPL12 MRPL14 MRPL17 MRPL2 MRPL21 MRPL24 MRPL27 MRPL28 MRPL3 MRPL37 MRPL4 MRPL52 MRPL53 MRPS12 MRPS2 MRPS34 MRPS7 MRPS9 MRTO4 MSH2 MSH6 MSN MSTO1 MT-ND6 MT1A MTBP MTFP1 MTFR2 MTHFD1 MTMR2 MUC12 MVP MXRA5 MYB MYBBP1A MYBL1 MYBL2 MYBPH MYCBP MYEF2 MYEOV MYF6 MYH9 MYL6 MYL6B MYLK2 MYO1B MYO1E MYO5A MYO7B MYO9B MYOCD MYOM3 MYPN MYZAP MZT1 NAA15 NAAA NACC1 NAGS NANS NASP NAT14 NAV1 NCALD NCAPD2 NCAPD3 NCAPG NCAPG2 NCAPH NCAPH2 NCEH1 NCLN NCS1 NDC1 NDC80 NDFIP2 NDNF NDRG4 NDUFA12 NDUFA7 NDUFA9 NDUFAF3 NDUFS8 NECTIN1 NEFH NEFM NEIL3 NEK2 NEK7 NELFE NES NET1 NETO2 NEURL1B NF2 NFASC NFATC2 NFE2 NFE2L3 NGEF NGF NHERF1 NHERF2 NHP2 NHS NHSL3 NIBAN2 NID2 NIF3L1 NIP7 NIPAL4 NIPSNAP1 NME1 NMNAT2 NNAT NOC2L NOC4L NOCT NOD1 NOL6 NOLC1 NOP16 NOP2 NOP56 NOP58 NOS3 NOTCH1 NPAS4 NPM1 NPTX1 NR1D2 NR4A1 NR4A3 NRAS NREP NRG1 NRGN NRIP3 NRP1 NRSN2 NRXN2 NSD2 NSF NSG1 NT5DC3 NT5E NTF3 NTHL1 NTMT1 NTN4 NTNG1 NTSR1 NUAK2 NUCLEOLIN NUDC NUDCD1 NUDT1 NUDT15 NUF2 NUP107 NUP153 NUP155 NUP160 NUP188 NUP205 NUP35 NUP58 NUP62 NUP85 NUP88 NUP93 NUS1 NUSAP1 NYNRIN OAF OAS3 OCIAD2 ODAPH ODC1 ODF2 OGDH OIP5 OLFML1 OPCML OR2S2 ORC1 ORC6 ORMDL2 OSBP2 OSMR OVOL2 OXTR P2RX5 P2RY2 P2RY6 P3H2 PA2G4 PACSIN3 PAFAH1B3 PAICS PAK1 PAK4 PAK6 PALM3 PALS1 PAMR1 PAQR4 PAQR5 PARP1 PARPBP PASK PBK PCED1B PCLAF PCNA PCOLCE2 PCSK7 PDAP1 PDCD11 PDCD2L PDCL3 PDE2A PDE4B PDE4D PDE7B PDHX PDIA4 PDK1 PDLIM3 PDLIM4 PDLIM7 PDSS1 PDXP PDZD2 PEAR1 PECAM1 PEG10 PENK PER3 PES1 PF4V1 PFAS PFDN2 PFKP PFN1 PGAM1 PGAM4 PGAM5 PGF PGM2 PGM3 PGRMC1 PHB1 PHF19 PHF5A PHLDB2 PHOSPHO1 PHYHIP PI16 PI4K2B PIF1 PIK3R5 PIK3R6 PIM1 PIMREG PINLYP PINX1 PITPNM2 PITRM1 PITX1 PIWIL2 PKIA PKM PKMYT1 PKN3 PKP3 PLA2G5 PLAT PLAU PLAUR PLCB2 PLCB3 PLCXD1 PLCXD2 PLD5 PLEK2 PLEKHG3 PLEKHG4 PLEKHG4B PLEKHJ1 PLEKHN1 PLEKHO1 PLIN3 PLK1 PLK2 PLK3 PLK4 PLOD2 PLP2 PLPP2 PLPPR4 PLS1 PLXDC1 PMAIP1 PMM2 PMPCA PNP POC1A PODXL POGLUT3 POLA1 POLA2 POLD1 POLD2 POLD3 POLE POLE2 POLE3 POLQ POLR1E POLR1G POLR3A POLR3G POLR3K POP1 POP7 POTEE POU2F2 POU3F2 PPAN PPAN-P2RY11 PPAT PPFIBP1 PPIA PPIF PPIH PPIL1 PPM1G PPM1J PPP1CA PPP1R14B PPP2R1B PPP2R3A PPP4C PPRC1 PRAG1 PRC1 PRDM1 PRDX1 PRELID1 PRELID2 PRIM1 PRIM2 PRKAA2 PRKAR1B PRKCA PRKCH PRMT1 PRMT5 PROB1 PROCR PRPF4 PRPS1 PRR11 PRR5L PRR7 PRRX1 PRRX2 PRSS3 PRTFDC1 PRXL2B PSD3 PSD4 PSG4 PSG5 PSG9 PSMA5 PSMA7 PSMB2 PSMB6 PSMB7 PSMC3 PSMC3IP PSMC4 PSMD1 PSMD2 PSMD3 PSME4 PSRC1 PTBP1 PTGDR PTGER1 PTGES PTGES2 PTGIR PTGIS PTGS2 PTHLH PTMA PTMS PTPA PTPRB PTPRC PTPRF PTPRN PTTG1 PTX4 PUDP PUF60 PUM3 PUS1 PVR PWP1 PWP2 PYCARD PYCR3 QPRT QTGAL R3HDM1 RAB27A RAB27B RAB38 RAB3B RAB8A RABGGTB RAC2 RACGAP1 RAD18 RAD51 RAD51AP1 RAD54L RAET1E RAET1G RAI14 RAN RANBP1 RANGAP1 RAP1GAP2 RAP2B RARB RARRES1 RARS1 RASEF RASGRP1 RASIP1 RASSF1 RASSF5 RAVER1 RBBP7 RBFOX2 RBKS RBL1 RBM10 RBM12 RBM14 RBM24 RBM3 RBM38 RBM47 RBP4 RBPMS2 RCAN1 RCAN2 RCC1 REC8 RECQL4 REEP4 RELB RELN RELT REXO1 REXO5 RFC2 RFC3 RFC4 RFC5 RFLNB RFTN1 RFWD3 RFX8 RGMB RGS10 RGS16 RGS4 RHBDF2 RHBDL2 RHOC RIBC2 RIC8A RIN1 RIN3 RINL RIPK3 RMI2 RNASEH2A RNF126 RNF138 RNF152 RNF207 ROBO4 RPA1 RPA3 RPL22L1 RPL26L1 RPL39L RPS26 RPS6KA1 RPS6KA4 RPS6KL1 RRAD RRBP1 RRM1 RRM2 RRP12 RRP7A RRS1 RTEL1 RTKN2 RTL3 RTN4IP1 RTTN RUMY1 RUMY2 RUMY3 RUMY4 RUNX3 RUVBL1 RUVBL2 S100A10 S100A16 S100A2 S100A3 S100A4 S100A5 S100A6 S1PR1 S1PR5 SAAL1 SAC3D1 SACK1D SACK1G SACS SAE1 SAMD11 SAMD12 SAPCD2 SARDH SASS6 SBNO2 SCARA3 SCFD2 SCG5 SCHIP1 SCML2 SCN1B SCN8A SCUBE3 SDC1 SDF2L1 SDHA SEC13 SEC23A SEC23B SEC24D SECTM1 SEL1L3 SELENOI SELENOT SELL SELPLG SEMA3A SEMA3D SEMA3F SEMA6B SEMA7A SEPTIN1 SERPINB10 SERPINB2 SERPINB6 SERPINB7 SERPIND1 SERPINE1 SERPINE2 SERTAD1 SERTAD2 SERTAD4 SF3A3 SF3B3 SF3B4 SFN SFPQ SFRP4 SFXN1 SFXN2 SGO1 SGO2 SH2D2A SH2D4A SH2D5 SH3BGRL3 SH3BP1 SH3RF1 SH3TC1 SHANK2 SHB SHCBP1 SHKBP1 SHROOM1 SHROOM3 SIGLEC15 SIM2 SINHCAF SIPA1L1 SIPA1L3 SIVA1 SKA2 SKA3 SLAMF9 SLC14A1 SLC16A2 SLC16A3 SLC17A9 SLC19A1 SLC1A2 SLC1A3 SLC20A1 SLC20A2 SLC22A4 SLC25A10 SLC25A13 SLC25A15 SLC25A22 SLC25A5 SLC26A4 SLC2A14 SLC2A3 SLC2A5 SLC2A6 SLC2A8 SLC30A3 SLC35A2 SLC35E4 SLC37A2 SLC38A5 SLC39A10 SLC43A2 SLC45A3 SLC4A4 SLC4A8 SLC52A2 SLC5A12 SLC6A17 SLC6A6 SLC7A1 SLC8A1 SLC9A7 SLCO2A1 SLFN11 SLFN13 SLIRP SLX9 SMAD7 SMAGP SMARCA4 SMARCC1 SMC1A SMC2 SMC4 SMCO2 SMOX SMPD4 SMS SMTN SMYD3 SNAI1 SNCG SNRNP25 SNRPA SNRPA1 SNRPB SNRPC SNRPD1 SNRPE SNRPF SNRPG SNTG2 SOAT2 SOCS2 SOCS3 SOCS5 SORD SORL1 SOX30 SP6 SPA17 SPAAR SPAG5 SPATA31H1 SPC24 SPC25 SPDL1 SPECC1 SPEG SPHK1 SPIN4 SPINT1 SPOCD1 SPRED3 SPRN SPTB SPTBN5 SPTY2D1 SRF SRM SRP72 SRPK1 SRRT SRSF1 SRSF2 SRSF7 SSBP4 SSR3 SSRP1 SSTR1 SSX2IP ST6GAL2 ST8SIA2 STAB1 STAC STAMBPL1 STAP2 STAR STARD8 STAT4 STC1 STEAP1 STEAP2 STEAP3 STIL STING1 STIP1 STK10 STK26 STK32B STMN1 STMN3 STRA6 STRIP2 STX11 STX1A STX1B STXBP2 SULF1 SURF4 SUSD3 SUSD4 SUV39H1 SUV39H2 SV2A SYN1 SYNC SYNCRIP SYNJ2 SYNPO2L SYT16 SYTL2 TACC3 TAF1B TAGLN TAGLN2 TAGLN3 TANGO6 TBC1D1 TBC1D2 TBC1D4 TBL3 TBX3 TBX4 TBXA2R TCEAL7 TCF19 TCF7 TCOF1 TCP1 TDG TDP1 TEAD4 TEDC1 TEDC2 TEK TELO2 TENM2 TENM3 TENT5C TET1 TEX29 TEX30 TFB2M TFEB TFPI2 TGFB1 TGFB1I1 TGFB3 TGFBI TGM2 THAP10 THBD THOC3 THOP1 THSD4 THSD8 TICRR TIMELESS TIMM10 TIMM13 TIMM17A TIMM21 TIMM23 TINAGL1 TIPIN TJP2 TK1 TLCD3A TLR5 TM4SF1 TM4SF19 TMED9 TMEM106A TMEM106C TMEM158 TMEM214 TMEM217 TMEM233 TMEM255A TMEM256 TMEM26 TMEM51 TMEM92 TMPO TMSB10 TMSB15A TMTC2 TNFRSF10A TNFRSF10D TNFRSF11A TNFRSF11B TNFRSF12A TNFRSF13C TNFRSF6B TNFRSF8 TNFRSF9 TNFSF15 TNFSF9 TNIK TNIP3 TNK1 TNK2 TNNT1 TNS4 TNXB TOE1 TOMM34 TOMM40 TOMM5 TONSL TOP2A TOPBP1 TOR4A TOX TP53I11 TP53I3 TPI1 TPM1 TPM2 TPM3 TPM4 TPMT TPPP3 TPRKB TPX2 TRA2B TRABD2A TRAF2 TRAF3 TRAIP TRAP1 TRERF1 TRH TRIB1 TRIM14 TRIM28 TRIM46 TRIM55 TRIM58 TRIM59 TRIM6 TRIML2 TRIP13 TRMT6 TROAP TRPC3 TRPC4 TRPM2 TRPV2 TSFM TSHZ2 TSLIG3A TSPAN13 TSPAN2 TSR1 TTC27 TTF2 TTK TTLL5 TTYH3 TUBA1A TUBA1B TUBA1C TUBA4A TUBB2A TUBB3 TUBB4B TUBB6 TUBG1 TUFM TUFT1 TYMS TYRO3 UAP1 UBA1 UBASH3B UBE2C UBE2N UBE2S UBE2T UCHL3 UCHL5 UCK2 UCP2 UGCG UGDH UHRF1 ULBP2 ULBP3 UMPS URB2 USP1 USP10 UTP20 UTS2 VASP VAT1L VAV2 VCL VCP VDAC1 VEGFA VIM VRK1 VRK2 VSNL1 WDHD1 WDR1 WDR4 WDR54 WDR62 WDR76 WDR77 WEE1 WNK4 WNT2 WNT7B WRAP53 WWC1 XDH XPO6 XRCC2 XRCC3 XRCC4 XRCC5 XRCC6 YEATS4 YRDC YWHAE YWHAH YWHAQ YWHAZ ZBTB18 ZC3H12A ZDHHC12 ZDHHC13 ZDHHC14 ZDHHC16 ZFP42 ZGRF1 ZMAT4 ZNF215 ZNF281 ZNF367 ZNF423 ZNF492 ZNF587B ZNF593 ZNF66 ZNF695 ZNF697 ZNF703 ZNF710 ZNF724 ZNF726 ZNF730 ZNF732 ZNF93 ZPR1 ZSWIM4 ZSWIM6 ZW10 ZWILCH ZWINT ZYG11A ZYX
